Paper: PMC10090675
Gene lists read by software from the paper's tables and supplementary files (Rummagene). Names were converted to human gene symbols, whatever the organism studied; row order is not kept.

Column: Table_8.xlsx-Supplementary_Table_8-Supplementary_Table_8_Detailed_information_of_the_GSEA_results_in_GSE152991; Table_9.xlsx-Supplementary_Table_9-Supplementary_Table_9_Detailed_information_of_the_GSEA_results_in_GSE16134
Caption: and FDR p-values for the GSEA results of GSE152991 and GSE16134 are shown in **Supplementary Tables 8**  Click here for additional data file
Genes (5): FGR FYB1 LCK LY86 P2RY13

Column: Table_4.xlsx-Supplementary_Table_4-Unnamed_1
Caption: and CLEC4E ( Figure 3C ). Details of the hub genes are shown in **Supplementary Table 4**  Click here for additional data file
Genes (30): CCR3 CD3G CLEC12A CLEC4E CTSS CXCL2 CXCR4 EOMES EVI2B FCGR3A FCN1 FGR FYB1 IGSF6 LCK LILRA1 LY86 LYZ MMP7 MMP9 MNDA NCF1 NCF2 P2RY13 SAA1 SELL SPP1 TRAF3IP3 TREM1 VNN2

Column: Table_4.xlsx-Supplementary_Table_4-Unnamed_2
Caption: and CLEC4E ( Figure 3C ). Details of the hub genes are shown in **Supplementary Table 4**  Click here for additional data file
Genes (30): CCR3 CD3G CLEC12A CLEC4E CTSS CXCL2 CXCR4 EOMES EVI2B FCGR3A FCN1 FGR FYB1 GAPT IGSF6 JAML LCK LILRA1 LILRB3 LY86 LYZ MMP7 MNDA NCF2 P2RY13 PLA2G7 PROK2 SELL TREM1 VNN2

Column: Table_4.xlsx-Supplementary_Table_4-Unnamed_3; Table_4.xlsx-Supplementary_Table_4-Unnamed_4
Caption: and CLEC4E ( Figure 3C ). Details of the hub genes are shown in **Supplementary Table 4**  Click here for additional data file
Genes (31): CCR3 CD3G CLEC12A CLEC4E CTSS CXCL2 CXCR4 EOMES EVI2B FCGR3A FCN1 FGR FYB1 IGSF6 JAML LCK LILRA1 LY86 LYZ MCC MMP7 MMP9 MNDA NCF1 NCF2 P2RY13 SAA1 SELL SPP1 TREM1 VNN2

Column: Table_6.xlsx-Supplementary_Table_6-Unnamed_3; Table_6.xlsx-Supplementary_Table_6-Unnamed_5
Caption: The “multiMiR” package was used to find validated target genes of the miRNAs ( **Supplementary Table 6**)  Click here for additional data file
Genes (10): CTSS CXCL2 CXCR4 EVI2B FGR FYB1 IGSF6 MMP7 MNDA NCF2

Column: Table_7.xlsx-Supplementary_Table_7-Supplementary_Table_7_Validated_transcription_factor_TF_-miRNA_information_obtained_from_TransmiR_database
Caption: regulatory information between TFs and the miRNAs, from which 233 TFs were obtained ( **Supplementary Table 7**)  Click here for additional data file
Genes (125): AGO2 AKT1 AKT2 AR ASCL2 ATOH8 BCL6 BCR BMP4 BMP6 BMPR1A BMPR1B BRCA1 BRD4 CAMP CREB1 CREBBP CTNNB1 DDX5 DDX53 DNMT1 DNMT3A DTX1 E2F3 EED EGFR EGR1 EGR3 EHF EHMT2 ELK1 ELK3 EP300 EPAS1 ESR1 ESR2 ETS1 ETS2 ETV4 ETV5 EZH2 FOS FOSB FOXF2 FOXM1 FOXO3 FOXP3 GATA2 GATA3 GFI1 GRHL2 GRHL3 HDAC1 HDAC2 HDAC4 HIF1A HNF4A HOXA9 HOXD10 IL1B IL6 IRF1 IRF3 IRF4 JUN JUNB KDM2B KDM5B KHSRP KLF2 KLF4 KLF5 KLF9 KMT2A LIN28A LIN28B MEIS1 MITF MYB MYC NFE2L2 NFIB NFKB1 NR1H3 PBX1 PELP1 POU5F1 PPARG PRDM1 PTEN RBBP5 REL RELA RELB REST RUNX2 RUNX3 SIX1 SMAD3 SMAD4 SNAI1 SNAI2 SP1 SPI1 STAT1 STAT3 TCF4 TCF7L2 TEAD2 TFAP2A TGFB1 TH TLR2 TNFSF12 TP53 TP63 TP73 TRIM32 TWIST1 YAP1 YY1 ZBTB16 ZBTB7A ZEB1 ZEB2
